Paper: PMC6340972
Source: Rummagene, which extracts columns of genes from supplementary tables. Genes are given as human symbols even where the study used another organism, and not in the table's order.

Column: fimmu-09-03146.nxml--Unnamed_0
Caption: who underwent genetic testing was 206 (78%) with an overall diagnostic yield of 70% (**1**)  Mode of inheritance and molecular studies in the 184 patients with known genetic defectIMMUNODEFICIENCIES AFFECTING CELLULAR AND HUMORAL IMMUNITY (N = 75)RAG1RAG2DCLRE1CJAK3AK2CD3DADADOCK8DOCK2RFXANKZAP70TFRCIKBKBICOSGM2ACOMBINED IMMUNODEFICIENCIES WITH ASSOCIATED OR SYNDROMIC FEATURES (N = 54)WASATM22q11.2DSSTAT3STAT5BDNMT3BZBTB24RMRPTTC7AHOIP (RNF31)SP110MYSM1PREDOMINANTLY ANTIBODY DEFICIENCIES (N = 15)BTKAICDANFKB2DISEASES OF IMMUNE DYSREGULATION (n=31)LYSTTNFRSF6FASLGAIREPRF1 (FHL2)STX11 (FHL4)STXBP2 (FHL5)XIAPIL10RAB27ALRBACONGENITAL DEFECTS OF PHAGOCYTE NUMBER OR FUNCTION (N = 9)CYBANCF1NCF2JAGN1CSF2RB
Genes (5): DOCK2, MYSM1, NEIL3, RNF31, TFRC
